Paper: PMC9246600
Source: Rummagene, which extracts columns of genes from supplementary tables. Genes are given as human symbols even where the study used another organism, and not in the table's order.

Column: 9043300.f1.docx-1-Gene
Caption: Supplementary Table 1: clinical data from the validation set (GSE55457). Supplementary Table 2: DEGs identified from KOA and normal samples. Supplementary Figure 1-15: scatter plot of correlation trend between identified biomarkers and immune cells  Click here for additional data file
Genes (83): ADAMTS4, ADM, AHSP, AMTN, ANGPTL4, ANO5, AREG, ARG1, ARL4C, AZU1, BGLAP, CCL3, CCNB2, CDKN3, CEACAM8, COL10A1, COL22A1, CSN1S1, CX3CR1, CXCL14, CYP4F3, DEPP1, EGR1, ELANE, EREG, FCER1A, FLRT3, FOXS1, FPR1, GADD45A, GNG4, H2AC13, H2AC16, H3C2, HJURP, IER2, IL1R2, KCNK2, MATN4, MPO, MTHFD2, MYOM3, NEIL3, NFE2, NFIL3, NMNAT2, NOX5, NPY1R, OLFM4, OPCML, PADI4, PENK, PF4, PIM1, PLA2G2A, PLIN2, PRG2, PRG4, PRRT4, PRSS35, PRSS57, PRTN3, PTX3, QRFPR, RASSF9, RETN, RGL4, RHAG, RHBDL2, RNASE2, S100P, SLC25A37, SLC36A2, SLC7A5, SLC8A3, SMPD3, STMN2, THBS4, TIMP4, TLR7, TMEM119, TYMS, UBE2C
